Paper: PMC3287841
Gene lists read by software from the paper's tables and supplementary files (Rummagene). Names were converted to human gene symbols, whatever the organism studied; row order is not kept.

Column: 1753-6561-5-S9-S117.pdf-6-Collapsing; 1753-6561-5-S9-S117.pdf-6-Weighted-; 1753-6561-5-S9-S117.nxml--Collapsing; 1753-6561-5-S9-S117.nxml--Weighted-sum
Caption: Table **2**  Top 10 disease-associated genes from different methodsOR2T3OR2T34HLA-AOR52E4FLT1KCNJ12PIK3C3SUSD2HLA-LSSTR4
Genes (9): PRR4 FLT1 PIK3C3 MUSK PRH1 KIT ZNF91 PTK2B TAS2R19

Column: 1753-6561-5-S9-S117.pdf-6-Kernel; 1753-6561-5-S9-S117.nxml--Kernel_weighted_IBS
Caption: Table **2**  Top 10 disease-associated genes from different methodsOR2T3OR2T34HLA-AOR52E4FLT1KCNJ12PIK3C3SUSD2HLA-LSSTR4
Genes (10): PIK3C3 HLA-B PRR4 PRH1 KCNJ12 OR52E4 PTK2B SUSD2 TAS2R19 FLT1

Column: 1753-6561-5-S9-S117.pdf-6-CMC_both_synonymous; 1753-6561-5-S9-S117.nxml--CMC_both_synonymous_and_nonsynonymous_SNPs
Caption: Table **2**  Top 10 disease-associated genes from different methodsOR2T3OR2T34HLA-AOR52E4FLT1KCNJ12PIK3C3SUSD2HLA-LSSTR4
Genes (9): PIK3C3 LRP1B PTK2B TAS2R19 PRH1 ZNF91 OR52E4 FLT1 KDR

Column: 1753-6561-5-S9-S117.pdf-6-CMC; 1753-6561-5-S9-S117.nxml--CMC_synonymous_SNPs_only
Caption: Table **2**  Top 10 disease-associated genes from different methodsOR2T3OR2T34HLA-AOR52E4FLT1KCNJ12PIK3C3SUSD2HLA-LSSTR4
Genes (9): TNK1 PRR4 PRH1 TAS2R19 ZNF91 EPHB1 TERT PTK2B INSR

Column: 1753-6561-5-S9-S117.pdf-6-Collapsing_1; 1753-6561-5-S9-S117.nxml--Collapsing_nonsynonymous_SNPs_only
Caption: Table **2**  Top 10 disease-associated genes from different methodsOR2T3OR2T34HLA-AOR52E4FLT1KCNJ12PIK3C3SUSD2HLA-LSSTR4
Genes (9): ZNF77 E2F2 OR2T3 KDR EPHA5 KCNJ12 OR9G1 FLT1 PIK3C3

Column: 1753-6561-5-S9-S117.pdf-6-Weighted_sum; 1753-6561-5-S9-S117.nxml--Weighted_sum_nonsynonymous_SNPs_only
Caption: Table **2**  Top 10 disease-associated genes from different methodsOR2T3OR2T34HLA-AOR52E4FLT1KCNJ12PIK3C3SUSD2HLA-LSSTR4
Genes (9): FLT1 PIK3C3 OR9G1 BRCA1 MAP3K6 OR2T3 OR52E4 KDR ZNF77

Column: 1753-6561-5-S9-S117.pdf-6-Kernel_weighted_IBS; 1753-6561-5-S9-S117.nxml--Kernel_weighted_IBS_nonsynonymous_SNPs_only
Caption: Table **2**  Top 10 disease-associated genes from different methodsOR2T3OR2T34HLA-AOR52E4FLT1KCNJ12PIK3C3SUSD2HLA-LSSTR4
Genes (9): OR2T34 MYO3A FLT1 PIK3C3 LRP1B VNN1 MAP3K6 TACC2 RGPD4

Column: 1753-6561-5-S9-S117.pdf-6-CMC_1; 1753-6561-5-S9-S117.nxml--CMC_nonsynonymous_SNPs_only
Caption: Table **2**  Top 10 disease-associated genes from different methodsOR2T3OR2T34HLA-AOR52E4FLT1KCNJ12PIK3C3SUSD2HLA-LSSTR4
Genes (8): E2F2 PIK3C3 VNN1 FLT1 PATE1 KDR MAP3K6 OR2T3

Column: 1753-6561-5-S9-S117.pdf-6-Kernel_IBS; 1753-6561-5-S9-S117.nxml--Kernel_IBS_nonsynonymous_SNPs_only
Caption: Table **2**  Top 10 disease-associated genes from different methodsOR2T3OR2T34HLA-AOR52E4FLT1KCNJ12PIK3C3SUSD2HLA-LSSTR4
Genes (9): FLT1 PIK3C3 HLA-A SUSD2 KCNJ12 OR52E4 SSTR4 OR2T34 OR2T3
